Paper: PMC11642084
Gene lists read by software from the paper's tables and supplementary files (Rummagene). Names were converted to human gene symbols, whatever the organism studied; row order is not kept.

Column: ijms-25-13064.nxml-Table_1-Node1; ijms-25-13064.nxml-Table_1-Node2
Genes (7): MT-ATP6 MT-ND2 MT-CO3 MT-CYB MT-ND4 MT-ND1 MT-ND5

Column: ijms-25-13064.nxml-Table_1-Node1_1; ijms-25-13064.nxml-Table_1-Node2_1
Genes (12): MT-ND3 MT-ATP6 MT-ND6 MT-CO1 MT-CYB MT-ND2 MT-ND5 MT-CO3 MT-ND4L MT-CO2 MT-ND4 MT-ND1

Column: ijms-25-13064.nxml-Table_1-Node1_2; ijms-25-13064.nxml-Table_1-Node2_2
Genes (10): MT-ND1 MT-CO3 MT-ND3 MT-CO1 MT-CO2 MT-ATP8 MT-ND5 MT-CYB MT-ND6 MT-ND2

Column: ijms-25-13064.nxml-Table_2-Symbol
Genes (15): MT-ND6 MT-CO2 MT-ND4L MT-ATP6 MT-ND1 MT-CYB MT-ATP8 MT-ND4 MT-ND5 MT-CO1 GAPDH B2M MT-ND2 MT-CO3 MT-ND3
